Paper: PMC9801356
Source: Rummagene, which extracts columns of genes from supplementary tables. Genes are given as human symbols even where the study used another organism, and not in the table's order.

Column: 41522_2022_368_MOESM3_ESM.xlsx-Table_6-Supplementary_Table_6a_Benjamini-Hochberg_multiple_hypothesis_correction_for_cytokine_comparisons_between_Mock_and_Immunized_groups
Caption: immunogen (Immunized, n = 20) or PBS (Mock, n = 20) were compared (Fig. **1**)  Supplemental Tables
Genes (18): IL13, LTA, IL33, IL21, IL5, IL10, IL4, IL6, IL17A, IL25, IL27, IL2, IL15, IL31, IL22, CD40LG, IL1B, TNF
